Paper: PMC10954790
Source: Rummagene, which extracts columns of genes from supplementary tables. Genes are given as human symbols even where the study used another organism, and not in the table's order.

Column: fimmu-15-1359178.nxml-Table_2-Gene
Genes (16): MAS1, MRPL55, TIMM44, BMP6, GSTO2, SIRPB1, MLYCD, KCNK5, CPSF1, PIBF1, CHMP1B, PRKAG2, FANCA, NDUFAF4, TRMT13, GPX2
